Source: Rummagene, which extracts columns of genes from supplementary tables. Genes are given as human symbols even where the study used another organism, and not in the table's order.

Genes (8): CCR2 CCR4 CCR5 CSF1R CXCR4 IL6 IL6R TNF
Column: cancomm.0008.nxml-Table_2-Target

Paper: PMC12857761
